Source: Rummagene, which extracts columns of genes from supplementary tables. Genes are given as human symbols even where the study used another organism, and not in the table's order.

Genes (5): C12orf57 DIO3 NDUFA2 SEMA4D TWF1
Column: main.nxml--ID
Caption: 1, which was the cut-off selected to define a hit compound for further analyses. **Table 1**  Effects of hit compounds and scriptaid on Cryptosporidium and HCT-8 cellsA6A1B8A9C10D4A12D3A8

Paper: PMC7593347
